Paper: PMC8059806 (part 16 of 52)
Gene lists read by software from the paper's tables and supplementary files (Rummagene). Names were converted to human gene symbols, whatever the organism studied; row order is not kept.

Column: pone.0249406.s001.xlsx-1291-Unnamed_1
Genes (1713): AACS, ABCC3, ABCD4, ABCF2, ABHD8, ABI1, ABR, ABTB1, ABTB3, ACAD10, ACIN1, ACOT13, ACSS2, ACTR1A, ACVRL1, ADA, ADAM19, ADAM8, ADAP2, ADCK1, ADCK2, ADCK5, ADCY6, ADD2, ADORA1, ADORA3, AFAP1L2, AFF1, AGER, AGK, AGO1, AGPAT5, AHCYL2, AIF1L, AJUBA, AK2, AK3, AKAP10, AKT1, AKT1S1, ALDH7A1, ALDOC, ALG12, ALS2CL, AMD1, AMIGO1, AMMECR1L, AMPD2, AMT, ANGPTL2, ANKH, ANKRD17, ANKRD40, ANKRD65, ANKS3, ANKZF1, ANPEP, ANTXR2, ANXA6, AOC3, AP1B1, AP1M1, AP3D1, APC, APLNR, APOA5, APOBR, APOF, APOL3, AQP1, AQP2, AQP8, ARF1, ARF5, ARFGAP3, ARHGAP1, ARHGAP29, ARHGAP30, ARHGAP35, ARHGDIA, ARHGEF15, ARHGEF2, ARHGEF25, ARHGEF3, ARHGEF4, ARID5A, ARMCX3, ARPP21, ARRB1, ARRDC2, ASB13, ASB6, ASCC1, ASCC2, ASNS, ATCAY, ATG101, ATG13, ATG2B, ATG4B, ATG4D, ATG7, ATG9A, ATP13A1, ATP1B4, ATP5F1B, ATP5MK, ATP6V0B, ATP6V1A, ATP6V1B1, ATP6V1G2, ATP8B2, ATP9B, ATXN2L, ATXN7L3, ATXN7L3B, AVIL, AXIN1, AXL, B3GALT2, B3GNT3, B4GALT1, B4GALT2, B9D1, BAIAP2, BANF1, BARD1, BAZ1B, BCAN, BCAP31, BCAT2, BCKDK, BDH1, BEST1, BET1L, BFAR, BHLHE40, BIN3, BNIPL, BORCS5, BRD3, BRDT, BRWD1, BUD13, BYSL, BZW2, C10orf67, C1QTNF1, C1QTNF3, C1QTNF6, C2CD2, CA13, CA3, CABIN1, CABLES1, CACNA1D, CACNA1S, CACNB3, CAD, CADM3, CAMK2D, CAMK2G, CAMK2N2, CAMKV, CAPN5, CAPNS1, CAPS, CARD10, CARNS1, CARS1, CASKIN2, CASP9, CASR, CAVIN1, CAVIN4, CBR4, CBS, CC2D1A, CCDC106, CCDC12, CCDC124, CCDC137, CCDC27, CCDC3, CCDC32, CCDC69, CCDC71, CCDC8, CCDC85B, CCDC85C, CCDC86, CCDC97, CCNB2, CCNI2, CCNQ, CCNT1, CCR7, CD177, CD19, CD247, CD28, CD300LG, CD3D, CD44, CD5, CD72, CD79A, CD86, CD99L2, CDC42BPA, CDC42BPB, CDC42BPG, CDC42EP1, CDC42SE1, CDC45, CDCA7L, CDH23, CDIPT, CDK10, CDK11B, CDK20, CDK2AP2, CDK9, CDKN1B, CDPF1, CDR2, CDS2, CDSN, CDT1, CEACAM19, CEL, CELF3, CELF4, CEMIP2, CEND1, CENPM, CENPO, CENPV, CEP20, CEP72, CEP85, CERS4, CERS5, CES4A, CGREF1, CHAF1A, CHD2, CHD3, CHD5, CHEK1, CHGA, CHI3L1, CHMP4B, CHMP7, CHP2, CHRM4, CHST10, CHST12, CHST13, CHST14, CHST15, CHTF8, CIAO1, CIB1, CIDEC, CILK1, CIRBP, CISH, CLCN7, CLDN19, CLDN2, CLEC14A, CLIC3, CLK3, CLNS1A, CLTB, CMTM3, CMTR1, CNDP2, CNFN, CNN1, CNOT3, CNR2, CNTNAP5, COG4, COIL, COL5A1, COL6A2, COL8A1, COLQ, COMMD4, COPS7B, COPZ1, COQ10B, COQ2, COQ8A, CORO2A, CORO6, COX14, COX19, COX8A, CPLANE2, CPLX2, CPLX3, CPNE7, CPNE9, CPSF4, CPTP, CRABP2, CRCT1, CREB3L2, CREBL2, CREG1, CRHR2, CRK, CRLS1, CRTC2, CRY2, CRYAA, CRYBB3, CSDC2, CSF2, CSK, CSNK1D, CSNK1G1, CSRP1, CST7, CSTF2, CTDNEP1, CTDSP1, CTDSP2, CTNND1, CTPS1, CTSA, CTSB, CTSD, CTTN, CTXN3, CUEDC1, CUEDC2, CUX2, CXXC1, CXXC5, CYB561, CYB561A3, CYB5R1, CYB5R3, CYP1B1, CYP27B1, CYP39A1, CYTH4, DAPK3, DBN1, DBNDD1, DCAF11, DCP1A, DDAH2, DDB2, DDIT4, DDN, DDT, DDX31, DEF6, DELE1, DENND3, DERL3, DES, DGAT2L6, DHCR24, DHCR7, DHRS11, DHX34, DHX38, DHX8, DIABLO, DIAPH3, DIP2A, DIP2B, DKK3, DLGAP5, DLL4, DLX1, DMTN, DNAH11, DNAH8, DNAJA3, DNAJB1, DNAJC16, DNAJC18, DNAJC27, DNAJC5, DNM2, DNMBP, DOC2A, DOCK8, DOCK9, DOK1, DOK4, DOLPP1, DPF1, DPH1, DPM2, DPM3, DPYSL2, DR1, DRC1, DRC4, DRD2, DTNA, DUS1L, DUSP18, DUSP23, DUSP26, DUSP3, DUSP6, DUSP7, DYNC1H1, DYNC1I1, DYNLL2, DYRK1B, E2F4, ECE2, ECT2, EDN2, EEIG1, EFEMP2, EFNA1, EFNA3, EFNA4, EFR3A, EGFL8, EHMT1, EI24, EIF1AD, EIF3B, EIF4EBP1, EIF4H, EIF5, EIF5A, ELAPOR2, ELAVL1, ELF1, ELMO1, ELMO3, ELOF1, ELOVL5, ELP3, EMID1, ENDOU, ENHO, ENSA, ENTPD2, ENTPD8, ENTR1, EPB41L4A, EPO, ERAL1, ERAP2, ERGIC1, ERLIN2, ERO1B, ESCO1, ESRRA, ESS2, ESYT1, ETNK2, ETS1, EVA1B, EVI5L, EXOSC10, EXTL1, EXTL3, F11R, F2RL2, FA2H, FABP9, FADS2, FAM107B, FAM110A, FAM117A, FAM117B, FAM131A, FAM167A, FAM168B, FAM20A, FAM234A, FAM32A, FAM3A, FAM89A, FARP1, FASN, FBF1, FBH1, FBLIM1, FBRS, FBXL12, FBXL16, FBXO25, FBXO36, FCHO2, FCN2, FCSK, FDX2, FEM1A, FGD1, FGD2, FGD3, FGD5, FGF9, FHL3, FHOD1, FILIP1, FIZ1, FKBP1A, FKBP8, FLNB, FMNL3, FMO2, FNDC1, FNDC4, FNDC5, FNTB, FOSB, FOXJ1, FOXK2, FOXO4, FOXS1, FRMD4A, FRMD8, FRS3, FRZB, FSCN1, FUT1, FXYD3, FZD1, G6PC1, GABARAPL1, GABBR1, GADD45B, GAL3ST1, GAL3ST3, GALE, GALM, GALNT16, GALNT17, GAS7, GATA4, GATB, GATD1, GATD3, GBP4, GCAT, GCHFR, GCK, GCN1, GCNT2, GCNT3, GDPD5, GFOD2, GFRA1, GGA1, GGA3, GID8, GINS3, GJB1, GJB2, GJC3, GLRA1, GLS2, GLTP, GLYR1, GMEB2, GMFG, GMIP, GNAI2, GNAT1, GNB2, GNG7, GNPTG, GNS, GOLGA4, GOLGA7B, GOLGB1, GOSR2, GPA33, GPAM, GPAT4, GPC1, GPD1, GPR161, GPR17, GPR62, GPT2, GPX3, GPX7, GRAP, GRINA, GRK1, GRK3, GSTM1, GTF2E2, GTF3C1, GTPBP1, GTPBP2, GUK1, GUSB, H1-3, H1-4, H2AJ, H2AX, H2BC15, HACL2, HAND2, HAUS5, HDAC1, HDAC10, HDDC3, HDGFL1, HDHD3, HEMK1, HEPACAM, HES2, HES5, HEYL, HINFP, HK1, HM13, HMG20A, HMG20B, HMGCL, HMOX2, HNRNPA1, HNRNPUL1, HOXA11, HOXB3, HOXB4, HOXD10, HPCA, HPCAL1, HPCAL4, HPN, HPS1, HSD11B1L, HSD11B2, HSD17B3, HSDL1, HSF1, HSF2BP, HSPBP1, HTATIP2, HTR4, IER2, IFITM10, IFITM2, IFNAR2, IFRD2, IGDCC3, IGF2, IGFBP6, IHH, IKBKB, IL10RB, IL12RB1, IL17F, IL21R, IL22RA1, IL27RA, IL33, IL6R, INKA2, INO80E, INPP5D, INPPL1, INTS1, INTS11, INTS3, INTS4, INVS, IQCE, IRF1, ISCU, ISLR, ITFG2, ITGA3, ITGA5, ITGA6, ITGA8, ITGB2, ITGB4, ITIH4, ITPKA, ITPKC, ITPRIP, JAM3, JMJD6, JOSD1, JUP, KCNC1, KCNE4, KCNIP2, KCNJ10, KCNJ12, KCTD17, KCTD20, KCTD7, KCTD9, KDM4B, KHNYN, KIAA0319L, KIAA0930, KIF2A, KIF2C, KIF3B, KIF3C, KLC2, KLHDC8B, KLHL17, KLHL18, KLHL21, KLHL29, KLHL33, KLHL41, KLK10, KMT2A, KRI1, KRR1, KRT222, KRT31, KRT32, KRT74, KRT80, KRT81, KRT86, KXD1, L1CAM, LAMTOR1, LASP1, LAT, LBH, LCORL, LDB3, LEMD2, LENG8, LFNG, LGALS12, LHFPL2, LHFPL4, LHPP, LIM2, LIMD2, LIMK2, LIMS2, LMAN2L, LMOD1, LMTK2, LNX2, LOXL4, LRFN3, LRP10, LRPAP1, LRRC10B, LRRC3, LRRC45, LRRC47, LRRC49, LRRC71, LRRK1, LSM14A, LSS, LTBP2, LTBP3, LTBR, LTN1, LTO1, LYG2, LYL1, LYPD1, LYPD3, LZTS2, LZTS3, M6PR, MAB21L4, MAD1L1, MAD2L2, MADD, MAEL, MAF1, MAFF, MAGI3, MAN2C1, MANBAL, MAP3K11, MAP3K3, MAP3K6, MAP4, MAP4K2, MAPK14, MAPK3, MAPK7, MAPK8IP1, MAPK8IP2, MAPK8IP3, MAPKAPK3, MAPRE3, MARCHF8, MARVELD1, MASP1, MAT1A, MAT2A, MBTPS1, MC1R, MCAT, MCC, MCHR1, MCOLN1, MCRIP1, MCRIP2, MDGA1, MED15, MED26, MEF2A, MEGF10, MEOX1, MFAP3, MFGE8, MFNG, MFSD2A, MGAT4B, MGRN1, MICALL1, MIEF1, MIER2, MIF, MIGA2, MINDY4, MINK1, MLST8, MMP11, MMP17, MMP2, MMP25, MOB2, MOB3A, MOB3C, MOCS3, MORN4, MPDU1, MPZL1, MPZL2, MRAS, MRC2, MRFAP1, MROH1, MRPL10, MRPL53, MRPL54, MRPL55, MRPS2, MRPS25, MRPS6, MRPS9, MRTFB, MS4A7, MSMO1, MSN, MSX1, MSX2, MTA1, MTCP1, MTERF4, MTMR3, MTSS1, MUL1, MUS81, MVD, MVK, MXD3, MXD4, MXI1, MYADML2, MYBPC1, MYD88, MYL3, MYL4, MYL7, MYO19, MYO1C, MYO1D, MYOZ3, NAA15, NADK, NAGA, NAGLU, NAGPA, NAIF1, NAP1L4, NAPB, NAT14, NAT9, NCALD, NCF2, NCKAP1L, NCLN, NCMAP, NDE1, NDEL1, NDOR1, NDRG4, NDST1, NDUFA7, NDUFAF3, NDUFS6, NECAB2, NECAP2, NEU1, NEURL2, NFAM1, NFASC, NFE2L1, NGFR, NHERF2, NICN1, NINJ1, NIP7, NISCH, NKG7, NKX2-2, NKX2-3, NLRP9, NNAT, NOB1, NOD2, NOL10, NONO, NOXA1, NPEPPS, NPLOC4, NR1H2, NR2C2AP, NR2F1, NR5A1, NRIP3, NRM, NSG2, NSL1, NTAQ1, NTNG2, NUAK2, NUCB1, NUCKS1, NUDC, NUDCD3, NUDT16, NUDT2, NUP58, NUP93, NUTF2, NXN, OAZ2, OGDH, OLFM1, OLFM2, OLFML1, OPCML, ORAI3, ORC2, ORMDL3, OS9, OSBPL5, OSTM1, OTOP3, OTUB2, OTULIN, OVOL1, P3H2, P3H3, P4HTM, PACSIN1, PADI1, PAGR1, PAK6, PAN2, PANX2, PAQR3, PAQR4, PAQR6, PARP16, PATL1, PATZ1, PCBD1, PCDH12, PCF11, PCIF1, PCMTD1, PCMTD2, PCSK6, PDE1B, PDE2A, PDE4B, PDE4DIP, PDGFB, PDGFRB, PDGFRL, PDLIM7, PDRG1, PDXDC1, PDXP, PDZD2, PEA15, PEAR1, PEG10, PERP, PEX10, PEX19, PFKL, PGAP2, PGBD5, PGM5, PGPEP1, PHACTR4, PHC2, PHETA2, PHF11, PHF19, PHF2, PHF7, PHKG1, PHYHIP, PHYKPL, PI16, PI4K2A, PIAS3, PIGL, PIGR, PIGS, PIGT, PIGU, PIH1D2, PIK3CD, PIK3IP1, PIK3R5, PIK3R6, PIN1, PINK1, PISD, PKIG, PKLR, PLA2G15, PLA2G2F, PLA2G3, PLA2G4D, PLAC9, PLAT, PLAU, PLBD2, PLCB2, PLCB3, PLEK, PLEKHA6, PLEKHD1, PLEKHG3, PLEKHG5, PLEKHH1, PLEKHJ1, PLEKHO2, PLET1, PLK3, PLP2, PLPBP, PLPP7, PLPPR2, PLSCR3, PLSCR4, PLXDC1, PLXNB2, PLXNB3, PMF1, PMM2, PMVK, PNKD, PNMA2, PNMA8A, PNPLA2, PNPLA6, PNPLA7, PNPO, POFUT2, POLD4, POLL, POLR1A, POLR1D, POLR3A, POLR3D, POMGNT1, POMK, POMT1, PON3, PORCN, POU6F2, PPCDC, PPIE, PPIL2, PPIP5K1, PPP1CA, PPP1R16B, PPP1R1B, PPP1R35, PPP1R37, PPP2R3A, PPP2R5A, PPP2R5D, PPP3CA, PPP3CC, PPP5C, PPP6R1, PRDX5, PRDX6, PREB, PRKAG1, PRKAG3, PRKCB, PRKDC, PRMT1, PRMT8, PRPF19, PRPF4, PRPH2, PRPSAP2, PRR5L, PRRC2B, PRSS16, PRSS35, PRSS8, PSAP, PSD, PSEN2, PSMA1, PSMC1, PSMC3IP, PSMD3, PSMG3, PSMG4, PSTPIP2, PTAFR, PTBP1, PTGES2, PTGIS, PTK7, PTPA, PTPN1, PTPN5, PTPN7, PTPN9, PTPRU, PTTG1IP, PUDP, PXDC1, PYY, QSOX1, R3HDM4, RAB15, RAB26, RAB30, RAB31, RAB35, RAB36, RAB3A, RAB3B, RAB3IL1, RAB40C, RAB6B, RAB7B, RABEP2, RABL2B, RAD51, RAD9A, RAF1, RAI1, RANBP10, RANGAP1, RAP2B, RAPGEF1, RAPSN, RARA, RARG, RASD2, RASGEF1A, RASGEF1B, RASGEF1C, RASL11B, RASSF1, RAVER2, RAX2, RBFOX3, RBM20, RBM23, RBM5, RCC1L, RCVRN, RDH13, RDM1, REEP4, REEP5, REEP6, RELT, RER1, RETREG2, RETSAT, REXO1, RFTN1, RFX1, RFX2, RFXANK, RGL2, RGP1, RGS3, RHBDD2, RHBDL1, RHBG, RHOB, RHOF, RIC3, RILPL1, RIPK3, RIPK4, RMND5B, RNASET2, RNF114, RNF123, RNF128, RNF157, RNF166, RNF185, RNF19A, RNF207, RNF216, RNF34, RNF4, RNF43, RNF44, RNPEPL1, ROBO4, ROGDI, ROM1, ROR2, RPH3A, RPH3AL, RPL15, RPL21, RPP14, RPS19BP1, RPS6KA1, RPS6KL1, RPTOR, RPUSD1, RRP36, RRS1, RSPO1, RSPRY1, RXRB, S100A14, S100A16, S100A9, S1PR2, SAMM50, SAP18, SAP30BP, SARM1, SART3, SASH3, SAV1, SAYSD1, SBNO2, SCAMP2, SCAMP4, SCAMP5, SCLY, SCN4B, SCTR, SDC1, SDCBP2, SELENON, SELENOO, SELENOT, SELPLG, SEMA4D, SEMA4F, SEMA4G, SEMA7A, SEPTIN3, SEPTIN6, SERINC2, SERPINA11, SERPINB9, SERPINF2, SERTAD1, SETD6, SEZ6, SFRP1, SFRP2, SFTPA1, SFTPB, SFTPC, SFXN2, SFXN3, SFXN5, SGCA, SGK1, SGPL1, SGSM3, SGTA, SH2B3, SH2D2A, SH2D6, SH3BP5L, SH3GL1, SHARPIN, SHISA4, SHKBP1, SHMT2, SHOC2, SIDT2, SIGMAR1, SIK2, SIPA1, SIRPA, SIRT2, SIRT3, SLA, SLA2, SLAMF7, SLAMF9, SLC11A2, SLC12A5, SLC12A8, SLC13A1, SLC13A3, SLC14A1, SLC16A6, SLC1A5, SLC22A6, SLC25A12, SLC25A19, SLC25A25, SLC25A34, SLC25A38, SLC25A51, SLC26A8, SLC27A1, SLC27A4, SLC29A2, SLC2A1, SLC2A4RG, SLC31A2, SLC34A2, SLC35A2, SLC37A1, SLC37A2, SLC37A3, SLC37A4, SLC38A10, SLC38A12, SLC38A2, SLC38A3, SLC38A7, SLC39A1, SLC39A3, SLC39A5, SLC39A7, SLC39A9, SLC40A1, SLC43A2, SLC44A2, SLC46A1, SLC49A3, SLC4A3, SLC5A10, SLC6A13, SLC6A2, SLC6A7, SLC6A9, SLC71A2, SLC75A1, SLC7A6OS, SLC7A8, SLC9A1, SLCO2B1, SMAGP, SMARCD3, SMG5, SMG9, SMIM1, SMO, SMPD1, SMPD4, SMTNL2, SMYD1, SMYD5, SNAP47, SNAPC5, SNCB, SNRPB, SNX17, SNX19, SNX22, SOAT2, SORCS3, SORL1, SOX10, SOX13, SPAG11B, SPATA13, SPATA2, SPATA20, SPDEF, SPEG, SPN, SPOCK2, SPOP, SPSB1, SPSB2, SPSB4, SPTBN5, SPTSSA, SRP68, SRSF2, SRSF9, SSNA1, ST3GAL6, ST6GALNAC2, ST6GALNAC6, STAR, STAT1, STIM1, STK24, STK25, STMN3, STMP1, STOM, STPG1, STUB1, STX10, STX18, STX1A, STX5, STX6, STXBP1, SUB1, SULT4A1, SUMO3, SUPT5H, SUSD2, SUV39H1, SV2A, SVOP, SYNDIG1L, SYNE2, SYNGR2, SYNGR3, SYPL1, SYTL1, TADA3, TAF8, TAL1, TAPBP, TAPBPL, TARBP2, TAT, TAX1BP3, TBC1D14, TBC1D17, TBC1D22B, TBC1D4, TBCEL, TCF19, TCF7, TCL1B, TDP2, TEAD2, TEAD3, TEKT3, TELO2, TENT5B, TEX261, TEX38, TFAP2C, TFE3, TFEB, TGFB1I1, TGM2, TGM5, TGOLN2, THAP8, THBD, THBS1, THEM6, THRA, TICRR, TIMCC, TIMM17B, TIMM22, TIMM8B, TIPE2, TLCD5, TLNRD1, TM6SF2, TM7SF2, TM9SF1, TMBIM1, TMBIM4, TMC6, TMCC2, TMED4, TMEM106A, TMEM106B, TMEM106C, TMEM109, TMEM119, TMEM120B, TMEM125, TMEM129, TMEM130, TMEM143, TMEM150A, TMEM161A, TMEM161B, TMEM176B, TMEM177, TMEM184A, TMEM184B, TMEM208, TMEM220, TMEM222, TMEM229B, TMEM250, TMEM260, TMEM38A, TMEM54, TMEM79, TMEM81, TMEM8B, TMEM9, TMOD1, TMPRSS2, TMPRSS6, TMUB2, TMX4, TNF, TNFAIP1, TNFRSF11B, TNFRSF1B, TNFRSF9, TNK1, TNK2, TNNC1, TNS1, TNS4, TOE1, TOM1, TOR1A, TOX4, TPD52L2, TPM1, TPM2, TPPP3, TPRN, TPST2, TRABD, TRAM2, TRAPPC12, TRAPPC2L, TRAPPC9, TRARG1, TRIB3, TRIM11, TRIM25, TRIM29, TRIM31, TRIM32, TRIM46, TRIM55, TRIM63, TRMT2A, TRPM2, TRPM6, TRPV4, TRPV6, TSKU, TSPAN14, TSPAN17, TSPAN31, TSPOAP1, TSPYL2, TSPYL4, TTC13, TTC22, TTC4, TTC7B, TTPAL, TTYH1, TTYH2, TUFM, TUFT1, TULP4, TWIST2, TXN2, TXNDC12, TXNL4B, TXNRD1, UAP1L1, UBAC1, UBAC2, UBE2M, UBE2O, UBE2W, UBE2Z, UBE4B, UBL4B, UBR7, UBTD1, UFD1, UGT3A1, UGT8, ULK1, ULK2, ULK3, UNC13B, UNC13D, UNK, UPK3B, URAD, USF1, USP19, USP20, USP22, USP5, UTP15, UTP6, VAMP1, VAMP2, VAMP8, VAPB, VASN, VCL, VEGFB, VIPAS39, VIPR1, VMAC, VPS18, VPS26C, VPS4A, VSIG1, VSTM2L, VWA1, WASF2, WDHD1, WDR1, WDR25, WDR45, WDR48, WFIKKN2, WIPF2, WIPF3, WWP2, XIRP1, XKR8, XRCC2, XRCC3, YARS1, YBX2, YEATS2, YIPF2, YPEL1, YTHDF1, ZACN, ZAR1, ZBTB21, ZC3H10, ZCCHC3, ZDHHC1, ZDHHC14, ZDHHC16, ZDHHC18, ZDHHC3, ZDHHC5, ZFYVE19, ZFYVE27, ZGPAT, ZMYND19, ZMYND8, ZNF142, ZNF177, ZNF19, ZNF304, ZNF341, ZNF383, ZNF423, ZNF462, ZNF48, ZNF511, ZNF513, ZNF547, ZNF576, ZNF653, ZNF655, ZNF710, ZNF76, ZNF784, ZNHIT1, ZPBP2, ZSCAN31, ZSWIM1, ZYX

Column: pone.0249406.s001.xlsx-1291-Unnamed_2
Genes (1450): AATF, ABAT, ABCB8, ABCG8, ABHD12, ABHD17B, ABI2, ABITRAM, ABR, ABT1, ABTB3, ACAD10, ACAT1, ACBD7, ACIN1, ACOT11, ACOT9, ACSF3, ACTR1A, ACVRL1, ADAM19, ADCY7, ADCYAP1R1, ADGRF5, ADH6, ADRA1A, AEBP1, AFAP1L2, AGK, AGO1, AGPAT5, AGTRAP, AIFM3, AIP, AK5, AKAP10, AKAP6, AKAP8, AKIRIN1, ALDH1A2, ALDH3B1, ALG11, ALG12, ALKBH2, ALOX5AP, ALPI, AMIGO1, AMN1, ANGEL2, ANGPTL4, ANHX, ANKFN1, ANKRD22, ANKRD40, ANKRD46, ANKRD54, ANKRD65, ANO10, ANP32A, ANXA11, AOAH, AP1B1, AP2M1, AP3D1, APBB1, APOBEC2, APOLD1, AQP4, AQP5, ARF5, ARFIP1, ARFIP2, ARFRP1, ARHGAP35, ARHGAP36, ARHGEF11, ARHGEF16, ARHGEF3, ARID5A, ARL6IP4, ARL6IP5, ARMC7, ARPC5, ARPP21, ARRB1, ARRDC4, ASB13, ASB16, ASB6, ASCC1, ASCC2, ASF1B, ASH1L, ASIC1, ASIC3, ATG13, ATG14, ATN1, ATOH8, ATP1A2, ATP1B4, ATP6V0A2, ATP6V0A4, ATP6V0E2, ATP6V1A, ATP6V1B1, ATP6V1D, ATXN2, ATXN7L3B, AURKB, AXIN2, B3GNT3, B4GALT1, B4GALT4, B9D1, BACC1, BAIAP2, BBOX1, BBS9, BCAP31, BCAS4, BCAT2, BCL2L2, BET1L, BHMT, BIN3, BLCAP, BLOC1S5, BMP2K, BOD1, BOD1L1, BPIFC, BRK1, BRMS1, BRMS1L, BRPF3, BSDC1, BTBD10, BTK, BZW1, C10orf67, C17orf67, C1R, C20orf173, C20orf96, C2CD2L, C6orf89, CA5B, CA7, CABS1, CALCOCO2, CALCRL, CALHM2, CALHM4, CALR, CAMK1G, CAMKK1, CAPN5, CAPS, CAPZA2, CARMIL1, CARNS1, CASKIN2, CASP2, CASP3, CASP9, CASZ1, CATSPERT, CAVIN1, CBLC, CCDC102A, CCDC116, CCDC120, CCDC24, CCDC39, CCDC69, CCDC77, CCDC85B, CCDC85C, CCDC9, CCDC90B, CCDC97, CCDC9B, CCL14, CCL22, CCNI2, CCNQ, CCT3, CD1A, CD247, CD300LG, CD302, CD3D, CD46, CD83, CD86, CDADC1, CDC123, CDC25B, CDC42, CDC42BPG, CDC42EP4, CDC42SE1, CDC50A, CDIPT, CDK18, CDK2AP2, CDK3, CDK5RAP3, CDO1, CDS2, CELF2, CENPC, CENPK, CHAC1, CHCHD3, CHD1, CHD2, CHERP, CHI3L1, CHID1, CHMP1A, CHP2, CHRD, CHRND, CHST1, CHST7, CHTF8, CHUK, CHURC1, CIAO1, CIPC, CLASP1, CLCN4, CLDN10, CLDN12, CLDN2, CLHC1, CLIC1, CLYBL, CMTM6, CNDP1, CNGB1, CNR2, COG4, COL15A1, COL4A6, COLQ, COPS7B, COQ5, CORO2A, COX10, COX19, COX8A, CPLANE1, CPLANE2, CPM, CPNE7, CPTP, CPXM2, CRCP, CREB3L3, CREBZF, CRISP3, CRLF3, CRP, CS, CSDC2, CSGALNACT1, CSN1S1, CSNK1D, CSPG4, CSTF2, CTDSP2, CTNNBIP1, CTNND1, CTNS, CTSF, CTU1, CX3CR1, CXCL14, CXCL2, CYB5R1, CYGB, CYP19A1, CYTH4, DAPK3, DBNDD1, DBNL, DBT, DCAF11, DCAF15, DCPS, DCSTAMP, DCTPP1, DCXR, DDAH1, DDIT4L, DDRGK1, DDX23, DDX28, DDX6, DEDD2, DENND10, DENND11, DENND1A, DENND2A, DENND2B, DHX34, DHX40, DHX58, DIP2B, DIRAS2, DLG5, DMRTA2, DNAAF10, DNAJA3, DNAJB2, DNAJC11, DNAJC12, DNAJC13, DNAJC27, DNAJC5B, DNTTIP1, DOCK2, DOCK9, DOK1, DPH1, DPT, DPYSL5, DRAM2, DRC4, DSC1, DTD1, DTNA, DUSP10, DUSP26, DUSP3, DYNLT3, E2F6, EAF1, ECHS1, ECI1, EDC4, EDN1, EDNRA, EFCAB6, EFEMP2, EFHD2, EFNA1, EFS, EGLN3, EHBP1L1, EHD2, EID2, EIF4A2, EIF4EBP3, ELK1, ELL, ELMO2, ELOVL3, EMC10, EMD, EMID1, EMX2, ENDOD1, ENO1, ENPP4, ENTPD1, EPPIN, ERBIN, ERCC6L2, ERGIC1, ERI3, ESRP2, ESS2, ETS2, EVI5L, EXOC3L4, EXT2, F9, FAABTP, FABP3, FADS2, FAM107B, FAM110D, FAM124B, FAM13A, FAM167A, FAM168B, FAM185A, FAR2, FARP2, FARSA, FASLG, FBF1, FBH1, FBLIM1, FBLN5, FBXL12, FBXO36, FBXW8, FCHSD2, FCSK, FERMT1, FGFR4, FHIP2A, FITM2, FKBP5, FKBP6, FKRP, FMNL3, FMO2, FNDC1, FNTB, FOSB, FOXO4, FOXP1, FRMD4B, FRMD6, FSHR, FSTL1, FUT8, FUZ, FYN, GABRP, GADD45G, GAL3ST3, GAL3ST4, GALM, GALNT16, GALNT17, GANAB, GARIN1B, GAS2, GAS7, GATAD2A, GATB, GATD1, GBGT1, GCHFR, GCNT3, GCOM1, GDF10, GDI2, GEM, GEMIN8, GFAP, GFOD2, GGA1, GGCX, GID8, GIMAP4, GIMAP7, GINS1, GINS3, GINS4, GJA1, GJB1, GJC2, GLB1, GLB1L, GLS2, GM2A, GMCL1, GMIP, GMPPB, GNA15, GNAL, GNB2, GNB3, GNG7, GNPTG, GNS, GOLGA1, GOLGA7B, GOLT1B, GOSR2, GPD1L, GPN1, GPN2, GPR17, GPR37L1, GPR4, GPX2, GPX3, GRHL1, GRK4, GRK6, GRN, GRPEL1, GRPEL2, GTF2IRD1, GTF3C1, GTPBP2, GUCA1B, GUCY2D, GZF1, H2AX, H2BC3, HAL, HASPIN, HAUS2, HCFC2, HDAC7, HDGFL1, HEPACAM, HES5, HESX1, HEXD, HEYL, HHIP, HIRA, HMGCL, HMGXB3, HNMT, HORMAD1, HOXA9, HOXC4, HP1BP3, HPCAL1, HPCAL4, HPS1, HR, HSD17B12, HSDL2, HSF2BP, HSPA12B, HSPB8, HYAL2, HYKK, ICA1, IFI44L, IFNAR1, IFRD2, IFT43, IGF2BP3, IGFBP3, IHH, IL12RB1, IL18BP, IL20RB, IL27, IL34, IL36RN, IL4R, ILDR2, INA, INKA1, INPP5D, INPPL1, INTS4, IPO11, IPO9, IQCE, IQGAP1, IRAG1, IRAK1, IRAK4, IRGC, ISCA2, ISLR, IST1, ITCH, ITGA3, ITGB1, ITGB4, ITIH3, ITK, ITM2C, ITSN2, IVD, JAML, JMJD7, JOSD1, JPT1, JUP, KAT5, KAT7, KCNC4, KCNE5, KCNIP2, KCNJ10, KCNJ11, KCNJ12, KCNJ2, KCNMB4, KCNN4, KCTD1, KCTD11, KCTD13, KCTD15, KCTD17, KCTD7, KCTD9, KEAP1, KHNYN, KIF11, KIF3B, KIFBP, KIT, KLF10, KLHDC10, KLHDC8B, KLHL21, KLHL29, KMT2A, KNOP1, KREMEN2, KRT32, KRT33A, KRT35, KRT5, KRT79, KRT80, L1CAM, LAMB2, LAMP3, LAMTOR1, LAPTM5, LARS2, LASP1, LAT, LATS1, LEP, LFNG, LHFPL4, LIPE, LITAF, LLGL1, LMAN2, LMCD1, LMO2, LMOD1, LNP1, LPAR1, LPCAT3, LPCAT4, LRATD1, LRATD2, LRP10, LRPAP1, LRRC10B, LRRC20, LRRC47, LRRC51, LRRN4CL, LTA, LTBP3, LY9, LYAR, LYPD1, LYRM4, LZTS3, MAB21L4, MADD, MAFF, MAGOHB, MAK16, MALL, MAN2A2, MAP1LC3B, MAP6, MAP6D1, MAPDA, MAPK14, MAPRE3, MARCHF7, MARCHF8, MARVELD1, MASP1, MAT1A, MC2R, MCAM, MCAT, MCC, MCHR1, MCL1, MCRIP1, MDGA1, MED19, MED20, MED22, MED26, MED9, MEF2A, MEIS1, MEIS3, MEST, MET, MFSD2A, MFSD8, MGRN1, MGST3, MIA3, MICU1, MICU2, MID1, MID1IP1, MIEF1, MIER1, MKS1, MLPH, MLST8, MLX, MMP15, MOB3C, MON1B, MOSPD1, MPHOSPH8, MPP1, MPPED2, MPRIP, MPZ, MPZL1, MRAS, MRFAP1, MRGPRF, MRO, MROH1, MRPL10, MRPS5, MRPS7, MRPS9, MRRF, MRS2, MRTFB, MSN, MSR1, MSS51, MTF1, MTFP1, MTFR1L, MTG1, MTMR3, MTPN, MUL1, MUS81, MVD, MXI1, MYD88, MYF5, MYH10, MYLK2, MYO10, MYO19, MYO1B, MYO9B, MYOZ3, NAALADL1, NACC1, NAGA, NAGPA, NAIF1, NAT10, NAT9, NDE1, NDEL1, NDRG4, NDST1, NECAP1, NECAP2, NEK2, NFATC4, NFIA, NFKBIE, NFYA, NGFR, NHLRC3, NKIRAS2, NKX2-2, NLGN3, NLK, NMNAT2, NMRAL1, NOD1, NOD2, NOP10, NPC1, NPTX1, NPTX2, NQO1, NR1I2, NRAS, NRBP2, NRGN, NRIP3, NRM, NRN1, NRSN2, NSUN2, NSUN3, NTF3, NTN5, NUDT4, NUDT5, NUDT7, NUP50, NUP58, NUSAP1, OASL, OBI1, OCRL, OGDH, OLFML1, OPTC, ORC5, ORMDL1, OSBP2, OSTM1, OTUB2, OTUD4, OTULIN, OTX2, OVOL1, P2RX2, P2RX4, P2RY14, P3H2, P3H3, P3H4, P4HTM, PABPC1L, PABPN1, PAG1, PALM2AKAP2, PANX2, PAQR3, PAQR4, PARL, PARP11, PAX5, PBRM1, PBX3, PC, PCDHGC3, PCGF5, PCID2, PCIF1, PCMTD1, PCNA, PDCD1, PDCD6, PDE1B, PDE2A, PDHA1, PDK4, PDRG1, PDS5A, PDYN, PEA15, PEAR1, PECAM1, PEX10, PEX12, PEX19, PEX26, PEX5L, PEX7, PGBD5, PGPEP1, PHACTR4, PHF12, PHYHIP, PI16, PI4KB, PIAS3, PICK1, PID1, PIGS, PIGU, PIK3IP1, PILRA, PIN1, PINK1, PIR, PITPNA, PITX3, PKIG, PKN1, PKP3, PLA2G15, PLA2G2F, PLA2G3, PLA2G5, PLB1, PLCB3, PLCD3, PLCG2, PLCL2, PLD3, PLEK, PLEKHA8, PLEKHB2, PLEKHD1, PLEKHG3, PLEKHJ1, PLLP, PM20D1, PMEL, PMM1, PMP2, PNKD, PNMA2, PNMA8A, POF1B, POGK, POGZ, POLA2, POLL, POLR1C, POLR1D, POLR1E, POMC, POMGNT2, POMT1, PORCN, POU2AF1, PPARGC1B, PPCDC, PPCS, PPIL2, PPIP5K1, PPM1B, PPM1G, PPM1H, PPP1R11, PPP1R16B, PPP1R35, PPP1R37, PPP1R3C, PPP2CA, PPP2R1A, PPP2R3A, PPP2R5A, PPP2R5C, PPP5C, PPT2, PRELP, PREX1, PRICKLE1, PRKAA1, PRKAB1, PRKCSH, PRLR, PRNP, PRPH, PRR15L, PRSS23, PRSS8, PSEN1, PSEN2, PSMC3IP, PSME3IP1, PSTPIP2, PTAFR, PTGIS, PTGS1, PTGS2, PTMA, PTPN6, PTPN7, PTPRCAP, PTPRE, PTPRK, PUM1, PXMP4, PYCR1, PYROXD2, QKI, QPCTL, RAB13, RAB15, RAB30, RAB36, RAB39B, RAB3C, RAB3D, RAB3GAP2, RAB6B, RAB7A, RAB8B, RABAC1, RABEP2, RABGAP1L, RABGEF1, RABL2B, RAC1, RAC2, RAD51D, RALGAPB, RAMP3, RANBP10, RANBP3, RAP1B, RAP1GAP, RAP2B, RAPGEF2, RAPGEF3, RARA, RASA3, RASD2, RASEF, RASSF1, RASSF2, RASSF7, RAVER1, RB1, RBBP5, RBFOX3, RBM20, RBM23, RBM27, RBPMS2, RBX1, RCBTB2, RCC1L, RCC2, RCN3, RCOR3, RCSD1, RECQL4, REEP2, REEP4, REEP6, RELT, REXO1, RFC5, RFK, RFTN1, RFX2, RGL2, RGN, RGS1, RGS14, RGS16, RGS3, RGS5, RGS8, RHOC, RHOF, RHOJ, RHOQ, RHOT1, RILPL1, RIN1, RIOK3, RIPK1, RND3, RNF114, RNF135, RNF144B, RNF145, RNF185, RNF19A, RNF220, RNF4, RNFT1, RNPEP, ROM1, ROR2, RPL15, RPN1, RPRM, RPS6KA1, RPS6KA4, RPS6KC1, RPUSD3, RRP36, RSPRY1, RUNDC3A, RUNX1T1, RUSC2, RYR3, S100A11, S100A3, SAE1, SALL4, SARM1, SART1, SASH3, SBNO2, SCAMP4, SCARA5, SCFD2, SCN4B, SCO1, SCRN1, SCYL3, SDCBP2, SDHAF1, SDHAF2, SEC16A, SEH1L, SELENON, SELENOT, SELPLG, SENP2, SEPTIN1, SERPINA5, SERPINB9, SERPINE1, SEZ6, SF3B2, SFRP2, SFRP4, SFT2D1, SFTPB, SFXN2, SFXN3, SH2D3C, SH2D4A, SH3BGRL3, SHB, SHMT1, SIAE, SIDT2, SIRT2, SIX2, SKOR2, SKP1, SLA, SLA2, SLC10A3, SLC12A5, SLC12A8, SLC13A3, SLC14A1, SLC15A4, SLC16A1, SLC16A13, SLC16A5, SLC19A3, SLC1A5, SLC22A17, SLC22A5, SLC25A1, SLC25A14, SLC25A22, SLC25A24, SLC25A25, SLC25A34, SLC25A38, SLC25A48, SLC27A1, SLC2A3, SLC2A6, SLC30A5, SLC31A1, SLC35A4, SLC35A5, SLC37A1, SLC37A2, SLC37A4, SLC38A3, SLC38A7, SLC43A2, SLC44A2, SLC44A3, SLC46A1, SLC48A1, SLC4A2, SLC52A3, SLC5A1, SLC6A2, SLC75A1, SLC7A14, SLC7A6, SLC7A8, SLCO2B1, SMAD1, SMG5, SMG6, SMO, SMPD3, SMU1, SMUG1, SNAPIN, SND1, SNRPB, SNRPB2, SNRPD1, SNX12, SNX15, SNX16, SNX18, SNX19, SNX24, SNX4, SOBP, SOCS5, SORBS3, SORL1, SOX10, SP1, SP140L, SP7, SPAST, SPATA2, SPATA6L, SPATS2L, SPDEF, SPG21, SPI1, SPIN1, SPINT1, SPOCK2, SPP1, SPSB2, SPSB4, SPTAN1, SPTBN5, SRD5A1, SRPRB, SRPX, SS18L1, SSB, SSBP3, SSNA1, ST14, ST3GAL3, ST6GALNAC2, STAB2, STAC3, STAT1, STK11IP, STK24, STK38, STK38L, STN1, STPG1, STX18, STYXL1, SUB1, SUCLG2, SUSD2, SUSD3, SVOP, SWAP70, SWT1, SYCE2, SYDE1, SYNGR3, SYNJ2BP, SYNM, SYNPR, SYP, SYT11, SYT5, SYT7, SYTL2, TAF13, TAF8, TALDO1, TAPBPL, TATDN2, TBC1D1, TBC1D10C, TBC1D17, TBC1D20, TBK1, TBX19, TCF15, TCF19, TCF7L2, TCFL5, TCIRG1, TCL1B, TCP11L2, TDP1, TEAD3, TEC, TENT4A, TENT5B, TENT5D, TERF2IP, TFCP2L1, TFE3, TGFB1I1, TGFB3, TGM2, TGOLN2, THAP4, THAP8, THEM6, THRA, THY1, TIMCC, TIPE1, TLCD1, TLCD2, TLE3, TLK2, TM4SF1, TM4SF5, TM9SF4, TMCC2, TMED1, TMED4, TMEM101, TMEM106A, TMEM115, TMEM119, TMEM120B, TMEM140, TMEM150A, TMEM150B, TMEM161A, TMEM170A, TMEM176A, TMEM182, TMEM184B, TMEM186, TMEM213, TMEM216, TMEM218, TMEM229B, TMEM231, TMEM234, TMEM237, TMEM250, TMEM42, TMEM52, TMEM54, TMEM62, TMOD4, TMPRSS13, TMX1, TMX2, TMX4, TNC, TNFRSF21, TNFSF8, TNK1, TNK2, TNNT2, TNPO3, TOB2, TOR2A, TPRG1L, TRABD, TRAF1, TRAIP, TREM2, TRIM46, TRIM47, TRMT2A, TRPM4, TRPV6, TRRAP, TSPAN11, TSPAN7, TSPYL2, TSPYL4, TTC1, TTC22, TTLL11, TTLL3, TTYH2, TUBAL3, TULP3, TXNIP, TXNL4B, TXNRD3, TYK2, TYMS, UBA2, UBAC1, UBE2V1, UBR5, UBR7, UBXN8, UCHL1, UCK1, UEVLD, UNC13D, UNC45B, UNC5A, UNG, UPK1B, USF1, USH1C, USP30, USP47, USP48, VAMP1, VASN, VAT1, VCF1, VCL, VEZF1, VIPR1, VKORC1, VMA12, VMA21, VMAC, VMP1, VOPP1, VPS18, VPS25, VPS26A, VPS26C, VPS4A, VPS4B, VRK3, VTI1A, VWA8, WAPL, WDFY4, WDR45, WDR6, WHAMM, WHR1, WIPF1, XBP1, XKR8, YAP1, YARS2, YIPF2, YIPF3, YPEL1, YRDC, ZAR1, ZBTB1, ZC3H10, ZC3H12A, ZC3H18, ZC4H2, ZDHHC3, ZDHHC5, ZDHHC9, ZFYVE16, ZFYVE27, ZGPAT, ZKSCAN8, ZMYM3, ZNF200, ZNF205, ZNF263, ZNF304, ZNF341, ZNF408, ZNF48, ZNF521, ZNF541, ZNF592, ZNF740, ZNHIT1, ZSCAN12, ZZEF1
